Paper: PMC3901032
Gene lists read by software from the paper's tables and supplementary files (Rummagene). Names were converted to human gene symbols, whatever the organism studied; row order is not kept.

Column: 1471-2350-15-2.nxml--Gene
Caption: We computed the power of the TDT in **2**  Selected SNPs (based on location within gene encoding protein of known function or disease association) showing suggestive association with TdT analysis (p < 0.0001) to BD in our validation dataset (small family cohort)PDE4BGRIK2GAD2NRG3DLG2ATP2A2GABRG3CDH13
Genes (8): GABRG3, ATP2A2, NRG3, PDE4B, DLG2, CDH13, GRIK2, GAD2

Column: 1471-2350-15-2-S1.docx-0-Genes
Caption: We computed the power of the **1**  Additional file 1: Table S1SNPs from top 1000 from our combined CAMH/IoP GWAS for BPAD, for which at least one other non-overlapping GWAS also shows association at same gene. Table S2: Top 68 SNPs (showing suggestive association to BD: p < 0.0001) in our combined (CAMH and IoP) GWAS. Table S3. Top 132 SNPs (showing suggestive association to BD in our CAMH family cohort: p < 0.0001). Table S4: Listing suggestive significant genic SNPs for combined Toronto and London GWAS for which there are 4 or more suggestive significant SNPs among the top 1000, and for which no other positive reports have been published to date Figure S1: Scree plot of principal components (PCs) of the genotypes in the case–control samples  Click here for file
Genes (19): ZNF536, SORCS2, XKR4, NALCN, SVIL, SYNE1, CSMD1, RABEP1, GABBR2, PPP2R2C, DIP2C, ZNF385D, DOCK3, CNTNAP5, CDH13, ZNF804A, FRMD3, RBFOX1, IGFBP7

Column: 1471-2350-15-2-S1.docx-1-Gene
Genes (26): CDH13, MAP2K6, GABBR2, RSPO4, PRSS55, PPP2R2C, SYNE1, OR1B1, BAZ2B, KLHL20, QKI, RC3H1, CFAP57, PPP2R2A, XXYLT1, FOXP2, SVIL, PLCL2, RABGAP1L, ARHGAP15, CMIP, DSCAM, LRRFIP1, CFAP77, ZNF274, PHF20

Column: 1471-2350-15-2-S1.docx-2-Gene
Genes (54): KHDC1, RLF, TBC1D22B, CGRRF1, TRRAP, IMPG1, SHISA9, PTPRO, GABRG3, ZBTB20, SPAG16, MTMR3, DNAJC16, TBXAS1, WDR7, NUP214, ATRNL1, GUCA1A, CCDC148, PRR16, NME7, DDX27, ABCC12, CSMD3, ABHD2, NAALAD2, KCNIP4, ARNT2, LMOD3, FBXO28, FGFR2, MYO18B, RAD51B, ALKBH8, JAK1, SLC4A11, STX12, INO80, NIPBL, KIF13B, EDAR, FBN1, JCAD, ACOXL, CDHR3, TRIO, OC90, RBM23, AFF1, TEAD1, LRRC74A, PRPF18, SACK1F, MFSD11

Column: 1471-2350-15-2-S1.docx-3-GENES
Genes (14): GBE1, SCN7A, LYRM4, PSMG4, SPAG16, NCALD, CFAP57, ADCY2, ARHGAP15, NEK7, DYNC2I1, MYH14, CCBE1, LRRFIP1
